Paper: PMC7851423 (part 2 of 4)
Source: Rummagene, which extracts columns of genes from supplementary tables. Genes are given as human symbols even where the study used another organism, and not in the table's order.

Column: mmc5.xlsx-Basal-like-Unnamed_1
Genes (2110): AAMP, AARS2, AASS, ABCC9, ABHD11, ABI1, ABI2, ABL2, ABRACL, ACADVL, ACAP2, ACBD3, ACBD6, ACLY, ACOT13, ACOX1, ACP1, ACSL3, ACTB, ACTG1, ACTL6A, ACTN1, ACTN4, ACTR3, ADAM17, ADAM9, ADAR, ADAT1, ADH5, ADI1, ADIPOR1, ADRA1A, ADRM1, ADSS2, AEBP2, AFG2A, AHCTF1, AHR, AHSA1, AIFM1, AIMP1, AK3, AK4, AKAP9, AKIP1, AKIRIN1, AKR1A1, ALDOA, ALG1, ALG10B, AMD1, AMFR, AMZ2, ANAPC11, ANAPC16, ANAPC5, ANGEL2, ANKHD1, ANKRD12, ANKRD40, ANP32A, ANP32B, ANP32E, ANXA1, ANXA2, AOPEP, AP1G1, AP2M1, AP4E1, APLP2, APOL2, APP, APRT, APTX, ARCN1, ARF1, ARF4, ARF5, ARF6, ARFIP2, ARGLU1, ARHGAP1, ARHGAP26, ARID4B, ARID5B, ARL2, ARL6IP5, ARLN, ARNT, ARPC1A, ARPC1B, ARPC2, ARPC3, ARPC4, ARPC5, ARRDC3, ARSA, ARSB, ASB11, ASB6, ASB8, ASF1A, ASH1L, ATAD2, ATCAY, ATF3, ATF4, ATF6, ATF7IP, ATG12, ATG3, ATL2, ATM, ATP1A1, ATP1B1, ATP1B3, ATP1B4, ATP2C1, ATP5F1A, ATP5F1C, ATP5F1E, ATP5IF1, ATP5MC1, ATP5MC2, ATP5MC3, ATP5ME, ATP5MG, ATP5PD, ATP5PF, ATP5PO, ATP6AP2, ATP6V0A2, ATP6V0E1, ATP6V1A, ATP6V1C1, ATP6V1G1, ATRAID, ATRX, ATXN10, ATXN3, ATXN7, AUP1, AURKAIP1, AUTS2, AXL, AZIN1, B2M, B3GALNT2, B3GNT2, B4GALT1, BABAM1, BAG4, BANF1, BAZ2B, BBS5, BBX, BCAP31, BCAS2, BCCIP, BCKDHA, BCKDHB, BCL10, BCL11A, BCL2L15, BCLAF1, BID, BIRC2, BIRC3, BIRC6, BLOC1S2, BNIP3L, BOLA2, BPNT1, BPNT2, BPTF, BRD2, BRD3, BSG, BTF3, BUB3, BUD31, BZW1, BZW2, C11orf58, C15orf40, C19orf53, C1QBP, C1orf174, C1orf198, C1orf210, C1orf56, C2orf68, C5orf15, C5orf24, C6orf62, C8orf33, C9orf78, C9orf85, CACUL1, CACYBP, CADM1, CALCOCO2, CALD1, CALM1, CALM2, CALR, CALU, CAMK1D, CAMK2D, CAMLG, CAMTA1, CAND1, CANX, CAP1, CAPN2, CAPZB, CARHSP1, CASP2, CASP6, CASP8, CAST, CBFA2T2, CBX1, CBX3, CBX5, CCAR1, CCDC12, CCDC124, CCDC14, CCDC167, CCDC30, CCDC47, CCDC91, CCL5, CCN1, CCNB1, CCNC, CCNI, CCNL2, CCSER2, CCT2, CCT4, CCT5, CCT7, CCT8, CCZ1, CD164, CD24, CD46, CD47, CD63, CD68, CD82, CD84, CD9, CDC123, CDC27, CDC40, CDC42, CDC42EP4, CDC42SE1, CDC50A, CDC5L, CDC73, CDH1, CDK2AP2, CDK5RAP3, CDKAL1, CDKN2A, CDV3, CEBPZ, CENPF, CEP104, CEP41, CEPT1, CFAP263, CFAP298, CFL1, CFLAR, CHCHD2, CHD1, CHD2, CHD4, CHD7, CHMP1B, CHMP2A, CHMP2B, CHMP3, CHMP5, CHP1, CHST6, CHSY1, CHTOP, CHURC1, CIAO1, CIAO2A, CIAO2B, CIB1, CILK1, CISD1, CISD2, CKS1B, CLDN3, CLDN4, CLEC7A, CLINT1, CLK1, CLNS1A, CLTA, CLTC, CLU, CMAS, CMTM7, CNBP, CNIH4, CNN3, CNOT1, CNOT2, CNOT6L, CNOT7, CNPY2, COA1, COLGALT1, COMMD2, COMMD3, COMMD6, COPA, COPB1, COPB2, COPE, COPG1, COPS3, COPS5, COPS6, COPZ1, COQ10B, CORO1C, COX16, COX18, COX20, COX4I1, COX5A, COX5B, COX6A1, COX6B1, COX7A2L, COX7C, COX8A, COXFA4, CPNE1, CPPED1, CPSF6, CPT1A, CRABP1, CRABP2, CRBN, CREB1, CREBZF, CRIM1, CRIPT, CRK, CRKL, CRLF3, CRYAB, CRYZL1, CSDE1, CSE1L, CSNK1A1, CSNK2A1, CSNK2B, CTNNA1, CTNNB1, CTNND1, CTTN, CUL1, CUTA, CWC15, CWC25, CXADR, CYB5B, CYB5D2, CYCS, CYP1A2, CYP4V2, CYRIB, DAAM1, DAD1, DAND5, DAP3, DAPP1, DARS1, DBI, DBT, DCAF10, DCAF11, DCAF13, DCAF16, DCAF6, DCAF7, DCAKD, DCLRE1C, DCP1A, DCP2, DCTN3, DCTN5, DCTPP1, DCUN1D5, DCXR, DDA1, DDAH2, DDB1, DDOST, DDX17, DDX18, DDX21, DDX27, DDX39A, DDX3X, DDX42, DDX46, DDX47, DDX5, DDX51, DECR1, DEDD, DEGS1, DEK, DENND4C, DENND6A, DENR, DERL2, DESI1, DFFA, DGKE, DGUOK, DHCR7, DHRS3, DHTKD1, DHX15, DHX30, DHX9, DIPK2B, DIS3, DKC1, DLD, DNAJA1, DNAJA2, DNAJB1, DNAJB14, DNAJB6, DNAJB9, DNAJC22, DNAJC3, DNAJC8, DNAJC9, DNMT1, DNMT3A, DNTTIP2, DPP9, DPY19L4, DPY30, DPYSL2, DRG1, DSG2, DSP, DTD2, DTX3L, DUSP1, DUSP10, DYNC1I2, DYNLL1, DYNLT1, EAF1, EBP, ECH1, ECT2, EDEM1, EDF1, EEF1A1, EEF1B2, EEF1G, EEF2, EEF2K, EFCAB14, EFNA1, EFNA5, EGR1, EHF, EIF1, EIF1AD, EIF1AX, EIF2A, EIF2AK2, EIF2B1, EIF2S1, EIF2S2, EIF2S3, EIF3A, EIF3B, EIF3C, EIF3D, EIF3F, EIF3G, EIF3H, EIF3J, EIF3K, EIF3L, EIF3M, EIF4A1, EIF4A2, EIF4A3, EIF4B, EIF4E, EIF4EBP1, EIF4EBP2, EIF4G1, EIF4G2, EIF4H, EIF5, EIF5A, EIF5A2, EIF5AL1, EIF5B, EIF6, ELAPOR1, ELAVL1, ELF5, ELK4, ELMOD1, ELOVL1, ELP2, EMC4, EMG1, EML4, EMP1, EMP2, ENO1, ENSA, ENY2, EPB41, EPB41L5, EPCIP, EPS15, ERCC1, ERGIC2, ERGIC3, ERH, ERI1, ERLEC1, ERP44, ERRFI1, ESCO1, ESRP1, ESYT2, ETF1, ETNK1, EVI5, EXOSC10, EXOSC6, EXPH5, EYA3, EZR, FADS2, FAM117B, FAM177A1, FAM204A, FAM217B, FAM32A, FAM76A, FANCD2, FARSA, FASTKD2, FAT3, FBLIM1, FBXL18, FBXL20, FBXO21, FBXO3, FBXO32, FBXO45, FBXW2, FBXW7, FCF1, FDFT1, FDPS, FGF5, FGFR1OP2, FKBP14, FKBP1A, FKBP2, FKBP4, FKBP9, FLAD1, FLCN, FLNB, FLVCR1, FNBP1L, FNBP4, FNDC3B, FNIP1, FOS, FOXC1, FOXO3, FOXP1, FOXRED2, FTH1, FTL, FUBP1, FUNDC2, FUS, FYRD1, FYTTD1, FZD3, G3BP1, G3BP2, GABARAP, GADD45GIP1, GALNT3, GALNT6, GANAB, GAPDH, GARRE1, GART, GATA3, GATAD1, GATAD2B, GATD3, GCLM, GDAP2, GDI2, GDPD1, GFOD2, GFUS, GGA2, GGCX, GGPS1, GHITM, GINS4, GJC1, GK5, GLO1, GLOD4, GLTP, GLUL, GNAI3, GNAS, GNB4, GNE, GNG4, GNL3, GNL3L, GNPNAT1, GNS, GOLGA2, GOLGA3, GOLGA7, GOLM2, GOLPH3, GOLPH3L, GOLT1B, GOSR1, GP2, GPBP1, GPHRA, GPN1, GPR155, GPR37L1, GPS1, GPX1, GPX4, GRB2, GREB1, GRHL1, GRHL2, GRIPAP1, GRM6, GSDMA, GSG1, GSTM3, GTF2A2, GTF2H3, GTF2H5, GTF3A, GTF3C6, GTPBP10, GTPBP4, GUK1, H1-0, H2AC18, H2AC19, H2AZ2, H3-3A, H3-3B, H3-5, HADHB, HAT1, HAUS5, HAX1, HBP1, HDAC1, HDGF, HDLBP, HEATR5A, HECA, HELZ, HERC2, HERC4, HERPUD1, HES1, HEXIM1, HGS, HIBADH, HIF1A, HIF3A, HILPDA, HINT1, HIPK1, HIPK3, HM13, HMGA1, HMGB1, HMGB2, HMGB3, HMGCS1, HMGN1, HMGN2, HMGN3, HNRNPA0, HNRNPA1, HNRNPA2B1, HNRNPA3, HNRNPC, HNRNPD, HNRNPDL, HNRNPF, HNRNPH1, HNRNPH2, HNRNPH3, HNRNPK, HNRNPL, HNRNPM, HNRNPR, HNRNPU, HNRNPUL1, HP1BP3, HSBP1, HSD17B10, HSD17B12, HSF1, HSP90AA1, HSP90AB1, HSP90B1, HSPA14, HSPA1A, HSPA1B, HSPA5, HSPA8, HSPA9, HSPD1, HSPH1, HTATSF1, HYOU1, HYPK, IAPP, IARS1, ID2, IDH3B, IDI1, IDO1, IER3IP1, IFI6, IFITM1, IFITM3, IFNGR1, IFRD1, IFT54, IKZF3, IL12RB1, IL17RD, ILF2, ILF3, ING3, ING5, INIP, INO80D, INSR, INTS10, IPO9, IQGAP1, IQGAP3, IRF1, IRF2BPL, IRGQ, ISCU, IST1, ISY1, ITCH, ITFG1, ITGB1, ITGB1BP1, ITGB8, ITM2B, IVNS1ABP, JAK1, JMJD1C, JOSD1, JTB, JUND, JUP, KBTBD12, KCMF1, KCNJ5, KDELR2, KHDRBS1, KIAA0319L, KIAA1217, KIF18B, KIF1C, KIF3A, KIF5B, KIN, KLF10, KLF6, KLRD1, KMT2C, KMT2E, KPNA1, KPNA2, KPNA4, KPNA6, KPNB1, KRT17, KRT18, KRT19, KRT8, KRTCAP2, KTN1, KXD1, L1TD1, L2HGDH, LAIR1, LAMTOR2, LAMTOR3, LAMTOR4, LAP3, LARP4, LARP4B, LARP7, LARS1, LBR, LDHA, LDLR, LEPROT, LGMN, LIMS1, LIN7C, LITAF, LLGL1, LLPH, LMNA, LPCAT3, LPIN1, LPIN3, LPP, LRP6, LRPPRC, LRRC47, LRRC57, LRRC58, LRRC59, LRRFIP1, LSM1, LSM14A, LSM3, LSM4, LSM5, LTAP1, LTV1, LUC7L, LUC7L2, LUC7L3, LYPLA1, LYPLAL1, LYRM7, LYSMD1, LYZ, M6PR, MACF1, MACROH2A1, MAD2L1, MAD2L2, MAFF, MAGED1, MAGED2, MAGOHB, MAGT1, MAL2, MANSC1, MAP1B, MAP4, MAPK1IP1L, MAPRE1, MARCHF5, MARCHF6, MARCHF7, MARCKS, MARCKSL1, MATR3, MAVS, MBNL1, MBNL2, MBOAT1, MCFD2, MCL1, MCM3, MCM6, MCM7, MDH1, MDH2, MDK, MDM2, MDM4, ME2, MEA1, MEAF6, MED18, MED21, MED30, MED4, MEFV, METTL21A, METTL2A, METTL2B, METTL5, METTL8, METTL9, MFGE8, MFSD11, MGA, MGP, MGST3, MIA, MIA3, MICOS10, MIDEAS, MIER1, MIF, MIS18BP1, MIX23, MKLN1, MLF1, MLF2, MLLT6, MOB1A, MOB4, MORF4L1, MORF4L2, MPC2, MPHOSPH6, MPHOSPH8, MPL, MPLKIP, MPZL1, MR1, MREG, MRI1, MRPL11, MRPL13, MRPL14, MRPL15, MRPL16, MRPL18, MRPL2, MRPL20, MRPL21, MRPL22, MRPL24, MRPL3, MRPL30, MRPL33, MRPL37, MRPL38, MRPL39, MRPL44, MRPL47, MRPL49, MRPL50, MRPL51, MRPL52, MRPS10, MRPS14, MRPS16, MRPS18B, MRPS18C, MRPS21, MRPS23, MRPS24, MRPS26, MRPS34, MS4A10, MSH2, MSH6, MSMO1, MSN, MT2A, MTA2, MTCH2, MTF1, MTFMT, MTG2, MTMR12, MTPAP, MTRFR, MXD1, MYC, MYH9, MYL12B, MYL6, MYLK3, MYNN, MYO10, MYO6, NAA15, NAA20, NAA40, NAA50, NACA, NAMPT, NANS, NAP1L1, NAP1L4, NARF, NARS1, NASP, NBN, NBPF1, NCBP1, NCBP2, NCK1, NCOA3, NCOA4, NCOA7, NCOR1, NDRG1, NDRG2, NDUFA1, NDUFA12, NDUFA13, NDUFA5, NDUFA8, NDUFAF7, NDUFB2, NDUFB4, NDUFB6, NDUFB7, NDUFB8, NDUFB9, NDUFC1, NDUFS2, NDUFS7, NDUFS8, NDUFV1, NEDD8, NEK5, NELFE, NET1, NF2, NFATC3, NFE2L2, NFIA, NFIB, NFKBIB, NFX1, NFYA, NGDN, NGRN, NHP2, NHSL1, NICN1, NIPA2, NIPAL3, NIPBL, NLRP12, NME2, NME6, NMNAT1, NMT2, NOL11, NOL12, NOL7, NOL8, NOL9, NOM1, NONO, NOP10, NOP56, NOP58, NOPCHAP1, NOSIP, NPM1, NQO1, NR6A1, NRIP3, NSRP1, NT5C2, NTPCR, NUCB2, NUCKS1, NUCLEOLIN, NUDC, NUDT19, NUDT5, NUFIP2, NUP107, NUP50, NUP54, NUP62, NUP93, NUP98, NUTF2, NWD1, NXN, NXT1, NYAP2, OAT, OAZ1, OCLN, ODR4, OFD1, OGA, OGDH, OGFOD1, OGT, OLA1, OLFML2A, OPA3, OPHN1, OR7D2, ORAI2, ORC3, ORC4, ORC6, ORMDL1, OSBPL2, OSER1, OST4, OSTC, OTUD3, P4HB, PABIR3, PABPC1, PACS2, PAFAH1B2, PAFAH2, PAG1, PAICS, PAIP1, PAIP2, PAK1IP1, PAN3, PAPLN, PAPOLA, PAPOLG, PAPSS1, PARD6B, PARK7, PCBP1, PCBP2, PCCB, PCDH11X, PCDH11Y, PCDHA9, PCDHB9, PCM1, PCMT1, PCNA, PCNP, PDAP1, PDCD10, PDCD4, PDCD6, PDCL3, PDE11A, PDE12, PDE4B, PDE4C, PDE6A, PDHB, PDIA3, PDIA6, PDK3, PDLIM5, PDP2, PDXDC1, PDXK, PEA15, PEF1, PELI1, PER2, PERP, PET100, PEX19, PFDN1, PFDN2, PFDN5, PFN1, PFN2, PGAM5, PGCKA1, PGGT1B, PGK1, PGPEP1, PGRMC1, PHACTR2, PHAX, PHB2, PHC3, PHF20, PHIP, PHPT1, PIGR, PIH1D1, PIK3C2A, PIKFYVE, PIN1, PIN4, PIP4K2A, PITPNB, PKM, PKNOX1, PKP4, PLA2G12A, PLBD1, PLEKHA1, PLEKHA2, PLEKHA5, PLEKHG1, PLEKHG4B, PLEKHM3, PLS3, PLXDC2, PMAIP1, PMPCA, PNISR, PNKD, PNN, PNO1, PNPO, PNPT1, PNRC1, PNRC2, POGZ, POLH, POLR1C, POLR1G, POLR2B, POLR2C, POLR2F, POLR2G, POLR2J, POLR2J3, POLR2K, POLR2L, POLR3E, POMP, PPA1, PPARD, PPFIBP1, PPIA, PPIB, PPID, PPIE, PPIG, PPIL4, PPM1A, PPM1B, PPM1D, PPM1K, PPP1CB, PPP1R12A, PPP1R15A, PPP1R15B, PPP1R2, PPP1R3B, PPP1R7, PPP1R9A, PPP2CA, PPP2R1A, PPP2R2A, PPP2R5C, PPP3CA, PPP4C, PPP6R3, PRC1, PRDX1, PRDX2, PRDX6, PRELID1, PRKAR1A, PRKCSH, PRKDC, PRKRA, PRMT1, PRMT2, PRMT5, PRP4K, PRPF38B, PRPF39, PRPF40A, PRPS2, PRR11, PRR13, PRRC2C, PRXL2A, PSAP, PSIP1, PSMA1, PSMA2, PSMA3, PSMA4, PSMA5, PSMA6, PSMB1, PSMB3, PSMB4, PSMB5, PSMB6, PSMB7, PSMC1, PSMC3, PSMC4, PSMC5, PSMC6, PSMD1, PSMD11, PSMD12, PSMD14, PSMD2, PSMD4, PSMD6, PSMD7, PSMD8, PSME3, PSME3IP1, PSME4, PSMG3, PTBP2, PTCHD4, PTGES3, PTMA, PTP4A1, PTPN14, PTPN2, PTPRK, PTPRS, PTRH2, PTS, PTTG1, PUF60, PUM2, QRSL1, RAB10, RAB11A, RAB11FIP1, RAB12, RAB13, RAB14, RAB18, RAB1A, RAB1B, RAB21, RAB22A, RAB27A, RAB2A, RAB2B, RAB33B, RAB3IP, RAB42, RAB5A, RAB5C, RAB6A, RAB7A, RAB8A, RAB9A, RABAC1, RABEP1, RABGAP1L, RAC1, RAD1, RAD21, RAD23A, RALBP1, RAMAC, RAN, RANBP1, RAP1B, RAP2B, RAP2C, RARS2, RASSF3, RB1CC1, RBBP4, RBBP5, RBBP7, RBIS, RBL1, RBM17, RBM25, RBM3, RBM34, RBM39, RBM4, RBM42, RBM43, RBM47, RBM48, RBM6, RBM7, RBM8A, RBMS2, RBMX, RBPJ, RC3H1, RCN1, RDH10, RDH11, RDX, RECQL, REEP3, REL, RER1, REXO2, RFC1, RFC2, RFT1, RGPD5, RGS2, RHEB, RHNO1, RHOC, RHOF, RIF1, RIN2, RIOK1, RIT1, RLIM, RNASEK, RND3, RNF125, RNF14, RNF141, RNF144B, RNF168, RNF181, RNF19A, RNF216, RNF4, RNF41, RNF7, RNPS1, RO60, ROPN1B, RPL10, RPL10A, RPL11, RPL12, RPL13, RPL13A, RPL14, RPL15, RPL17, RPL18, RPL18A, RPL19, RPL21, RPL23, RPL23A, RPL24, RPL26, RPL27, RPL28, RPL29, RPL3, RPL30, RPL31, RPL32, RPL34, RPL35A, RPL36, RPL36AL, RPL37, RPL37A, RPL38, RPL39, RPL4, RPL41, RPL5, RPL6, RPL7, RPL7A, RPL7L1, RPL8, RPL9, RPLP0, RPLP1, RPLP2, RPN1, RPN2, RPP14, RPP21, RPS10, RPS11, RPS12, RPS13, RPS14, RPS15, RPS15A, RPS16, RPS17, RPS18, RPS19, RPS2, RPS20, RPS21, RPS23, RPS24, RPS25, RPS26, RPS27, RPS27A, RPS27L, RPS29, RPS3, RPS3A, RPS4X, RPS5, RPS6, RPS6KA3, RPS6KA6, RPS8, RPS9, RPSA, RRBP1, RREB1, RRP15, RSBN1, RSF1, RSL1D1, RSL24D1, RSRC2, RSU1, RTCA, RTF1, RTF2, RTN3, RTN4, RTRAF, RUFY3, RWDD1, S1PR2, SAE1, SAFB, SAMD12, SAMD8, SAP18, SAP30BP, SAR1A, SAR1B, SASH1, SAT1, SATB1, SBDS, SC5D, SCAF11, SCAMP3, SCARF1, SCFD1, SCNM1, SCOC, SCPEP1, SDAD1, SDC4, SDCCAG8, SDE2, SDHA, SDHB, SDHC, SDHD, SEC11C, SEC13, SEC22B, SEC22C, SEC23B, SEC31A, SEC61A1, SEC61G, SEC63, SEPTIN7, SERBP1, SERF1B, SERINC1, SERINC5, SERP1, SERPINH1, SESTD1, SET, SETD5, SF1, SF3A3, SF3B1, SF3B3, SF3B5, SFT2D1, SFT2D2, SFXN1, SGCB, SGCE, SGPL1, SH3BGRL3, SH3GLB1, SIKE1, SINHCAF, SIX4, SKIL, SKP1, SKP2, SLC12A2, SLC12A6, SLC14A2, SLC16A1, SLC19A2, SLC20A1, SLC24A4, SLC25A3, SLC25A37, SLC30A6, SLC30A7, SLC31A1, SLC35A3, SLC35E1, SLC35F2, SLC35F6, SLC38A1, SLC39A1, SLC3A2, SLC43A3, SLC50A1, SLC5A5, SLC6A14, SLC7A14, SLIRP, SLU7, SMAD2, SMARCA2, SMARCA4, SMARCA5, SMARCB1, SMARCE1, SMC4, SMC5, SMCO4, SMG1, SMIM12, SMIM14, SMIM17, SMIM7, SMN1, SMS, SMU1, SMURF2, SNAP29, SNAPC1, SND1, SNIP1, SNRNP25, SNRNP40, SNRPA1, SNRPB, SNRPD1, SNRPD2, SNRPE, SNRPG, SNTB2, SNW1, SNX14, SNX2, SNX3, SNX5, SOAT1, SOD2, SOX11, SOX4, SP3, SP4, SPAG9, SPARC, SPAST, SPATA13, SPATS2, SPATS2L, SPC25, SPCS2, SPCS3, SPG21, SPIB, SPIN1, SPINT1, SPINT2, SPRED1, SPTBN1, SPTLC1, SPTSSA, SQLE, SQSTM1, SRGAP2C, SRP14, SRP68, SRP72, SRP9, SRPK1, SRPK2, SRPRB, SRRM1, SRRT, SRSF1, SRSF10, SRSF2, SRSF3, SRSF5, SRSF6, SRSF7, SRSF9, SS18, SSB, SSBP1, SSR1, SSR2, SSR3, SSR4, ST13, STAC2, STAG2, STARD7, STAT2, STAT3, STAU1, STEEP1, STIP1, STK38L, STK4, STMN1, STMP1, STOML2, STRAP, STRN3, STT3A, STXBP3, STYX, SUB1, SUCLG1, SUCLG2, SUDS3, SUMO1, SUMO2, SUMO3, SUN1, SUPT16H, SYAP1, SYF2, SYNCRIP, SYNE2, SYNGR2, SYNJ2BP, SYNPO2, SYPL1, TACSTD2, TADA3, TAF1D, TAF7, TAF9, TAGLN2, TANGO2, TANK, TARDBP, TARS1, TARS2, TASOR2, TATDN3, TAX1BP1, TBC1D15, TBC1D24, TBCA, TBCC, TBCCD1, TBL1XR1, TCERG1, TCF7L2, TCP1, TCTN2, TECPR1, TERF1, TES, TFAP2A, TFAP2C, TFDP2, TFG, TFRC, TGIF1, THAP5, THOC2, THRAP3, TIA1, TIAL1, TIMCC, TIMM10B, TIMM17A, TIMM23, TIMM44, TIMM8B, TIMMDC1, TIPE3, TIPRL, TLCD5, TLE3, TLK1, TM4SF1, TM7SF3, TM9SF2, TM9SF3, TMA7, TMBIM4, TMBIM6, TMED10, TMED2, TMED9, TMEM120B, TMEM123, TMEM126B, TMEM134, TMEM147, TMEM14B, TMEM167A, TMEM181, TMEM209, TMEM212, TMEM230, TMEM237, TMEM258, TMEM33, TMEM41B, TMEM50A, TMEM59, TMEM70, TMEM87A, TMEM9, TMF1, TMSB10, TMSB4X, TMX1, TNFRSF12A, TNPO2, TNRC6B, TOB1, TOMM20, TOMM22, TOMM5, TOMM7, TONSL, TOPORS, TOR1AIP2, TOX4, TP53, TP53BP2, TPD52, TPD52L2, TPI1, TPM1, TPM3, TPM4, TPMT, TPP2, TPR, TPRKB, TPT1, TRA2A, TRA2B, TRAF3IP2, TRAM1, TRAPPC1, TRAPPC2, TRAPPC3, TRAPPC4, TRAPPC5, TRIM13, TRIM2, TRIM59, TRIOBP, TRIP13, TRMT10B, TRMT10C, TRMT9B, TRPC4AP, TRPM7, TRPS1, TSC22D1, TSC22D2, TSN, TSNAX, TSPAN13, TSTD1, TTC1, TTC39C, TTPAL, TUBB, TUBB4B, TUBD1, TUBGCP4, TUFM, TUFT1, TUT7, TVP23B, TVP23C, TXLNA, TXN, TXNDC15, TXNDC17, TXNL1, U2SURP, UAP1, UBA1, UBA52, UBA6, UBAP1, UBAP2L, UBB, UBC, UBE2B, UBE2D2, UBE2D3, UBE2E3, UBE2G1, UBE2G2, UBE2H, UBE2I, UBE2J1, UBE2L3, UBE2N, UBE2V1, UBE2V2, UBE4A, UBL5, UBN2, UBOX5, UBXN1, UBXN2B, UBXN4, UBXN7, UCHL3, UCK2, UFC1, UFM1, UGP2, UGT8, UPF2, UQCR11, UQCRC1, UQCRH, UQCRQ, USO1, USP14, USP15, USP22, USP3, USP33, USP4, USP54, USP9X, UTP23, UTP25, UTP6, VAMP8, VCP, VGLL4, VKORC1, VMA21, VMP1, VPS26A, VPS26C, VPS33A, VPS35, VPS45, VPS4B, VPS53, VPS72, VSIG1, VTA1, WAC, WASF2, WASL, WBP11, WDR1, WDR12, WDR17, WDR3, WDR33, WDR43, WDR45, WDR55, WDR5B, WDR74, WDR82, WEE1, WHAMM, WNK1, WSB1, WSB2, WTAP, WWTR1, XIAP, XKR9, XPO1, XPR1, XRCC2, XRCC6, XRN2, YBX1, YES1, YIPF3, YIPF4, YIPF5, YIPF6, YME1L1, YPEL5, YTHDC1, YTHDF2, YTHDF3, YWHAB, YWHAE, YWHAH, YWHAQ, YWHAZ, ZBTB3, ZBTB43, ZC3H11A, ZC3H12D, ZC3H15, ZC3H4, ZC3H6, ZC3HAV1, ZCCHC7, ZDHHC3, ZDHHC6, ZFAND5, ZFAND6, ZFP14, ZFP36, ZFP36L2, ZFP42, ZFR, ZFX, ZHX3, ZKSCAN1, ZMPSTE24, ZMYM2, ZNF106, ZNF124, ZNF146, ZNF160, ZNF2, ZNF207, ZNF260, ZNF264, ZNF280C, ZNF292, ZNF394, ZNF471, ZNF483, ZNF490, ZNF529, ZNF532, ZNF543, ZNF548, ZNF549, ZNF550, ZNF555, ZNF562, ZNF566, ZNF578, ZNF587, ZNF622, ZNF638, ZNF652, ZNF665, ZNF677, ZNF706, ZNF713, ZNF716, ZNF761, ZNF765, ZNF780A, ZNF780B, ZNF805, ZNF814, ZNF91, ZNG1A, ZRANB2, ZSCAN29, ZSWIM7, ZWINT, ZXDC

Column: mmc5.xlsx-Her2-Table_S4_The_TF-target_pairs_enriched_TF-binding_motifs_for_the_normal_epithelial_cells_and_the_five_molecular_subtypes
Genes (39): ARNT, ATF6, BRCA1, CD59, DMBX1, EGR1, ELK4, ETV6, FOS, GMEB1, HDAC2, HIF3A, HMGB1, IRF1, JUND, KLF6, KLF8, PKNOX1, PPARD, RAD21, RBBP5, REL, SHOX, SPIB, STAT3, TF, TFAP2C, TFDP2, TPI1, VENTX, YBX1, ZFX, ZKSCAN7, ZNF250, ZNF429, ZNF471, ZNF528, ZNF549, ZNF713

Column: mmc5.xlsx-Her2-Unnamed_1
Genes (907): AARS2, ABHD11, ABHD15, ABI2, ABL2, ACADSB, ACOX1, ACSL3, ACSL6, ACTB, ACTG1, ADAM17, ADAMTS4, ADAT1, ADRA1A, AEBP2, AFF3, AFG2A, AICDA, AIFM1, ALDOA, AMFR, ANAPC11, ANAPC16, ANGEL2, ANKRD12, ANKRD16, ANKRD40, ANKS4B, ANP32E, ANXA1, AOPEP, AP1G1, AP4E1, APOL6, APPL1, ARCN1, ARF4, ARF6, ARFIP2, ARHGAP26, ARHGEF39, ARID1B, ARL6IP5, ARMC9, ARNT, ARPC2, ARPC4, ARSA, ASB11, ASB8, ASTN2, ATCAY, ATF6, ATM, ATP1B1, ATP1B4, ATP5F1A, ATP5F1C, ATP5MC1, ATP5MC2, ATP5MG, ATP5PF, ATP5PO, ATXN3, ATXN7, B3GALNT2, B4GALT1, BAG4, BCKDHB, BCL2L15, BIRC3, BLOC1S2, BMP7, BMP8A, BPNT2, BRCA1, C11orf58, C15orf40, C1QTNF6, C1RL, C1orf174, C1orf210, C1orf56, C2orf68, C5orf24, C9orf85, CACUL1, CALM1, CALM2, CALR, CALU, CAMLG, CAMTA1, CANX, CASP2, CASP6, CBX3, CBX5, CCBE1, CCDC125, CCDC69, CCL5, CCNC, CCR6, CD109, CD164, CD24, CD47, CD63, CD68, CD84, CD9, CD96, CDC40, CDC42SE1, CDHR3, CDKAL1, CDV3, CEP135, CEPT1, CFL1, CFLAR, CHMP1B, CHP1, CIAO1, CLK1, CNBP, CNN3, CNOT1, COMMD6, COMMD9, COPA, COPE, COPG1, COX16, COX18, COX6A1, COX8A, COXFA4, CPPED1, CPSF2, CPSF6, CRK, CRLF3, CRX, CSAD, CTBP1, CTNNB1, CTSB, CTSC, CWC25, CWF19L1, CYB561D1, CYB5D2, CYB5R3, CYCS, CYP27C1, CYP51A1, DAD1, DAND5, DAZAP2, DBI, DCAF10, DCP1A, DDX18, DDX21, DDX27, DDX3X, DDX5, DFFB, DIP2A, DIPK2B, DIS3, DIS3L, DNAAF10, DNAJA1, DNAJB6, DNAJC22, DNAJC3, DNAJC8, DNM1L, DPP9, DPYSL5, DSG2, DSTYK, DTD2, DYNLL1, EAF1, EEF1A1, EEF1G, EGR1, EID2B, EIF1, EIF1AD, EIF1AX, EIF2S1, EIF2S2, EIF2S3, EIF3E, EIF3M, EIF4A1, EIF4G2, EIF5, EIF5A, EIF5AL1, EIF5B, ELMOD1, ENAH, ENPP1, EPB41, EPCIP, EPHA10, ERCC4, ERH, EXD1, EXOSC6, EYA3, FAM114A1, FAM117B, FAM177A1, FAM217B, FANCD2, FBXL20, FCF1, FGF5, FGFR2, FKBP5, FKBP9, FLT1, FNIP1, FOS, FOXJ3, FTH1, FTL, FUBP1, FUS, FUT1, FUT2, FYRD1, FZD2, GAPDH, GDAP2, GDI2, GDPD1, GFOD2, GGT6, GLG1, GLS, GLUL, GMEB1, GNAI3, GNB4, GNE, GNG4, GNG5, GNL3, GNL3L, GNPNAT1, GNPTAB, GOLM2, GPR155, GRIPAP1, GTF2E1, GTF2H2C, GTF2H3, H1-0, H2AZ1, H3-3B, H3-5, HAUS3, HAUS5, HBS1L, HCAR1, HELZ, HES2, HIGD1A, HIP1, HM13, HMGCS1, HMGN1, HMGN2, HMGN3, HNRNPA2B1, HNRNPA3, HNRNPC, HNRNPDL, HNRNPH1, HNRNPK, HNRNPL, HNRNPU, HOMEZ, HPSE, HSP90AA1, HSP90AB1, HSPA1A, HSPA1B, HSPA5, HSPA8, HSPB1, HSPD1, IAPP, ICA1L, ICMT, IDO1, IDS, IFIT3, IFNLR1, IFT54, IKZF3, IL10, IL11, IL17RD, ILF2, INIP, INSR, IRF1, IRF2BPL, ITGB1, ITGB8, IVD, JAK3, JAM2, JMJD6, JOSD1, KATNAL1, KCNJ11, KCNJ5, KCTD20, KIAA0319L, KIAA0825, KIAA1143, KIAA1217, KIF18B, KIF1C, KIF3A, KIN, KLF6, KLF8, KLHL24, KLRD1, KMT2E, KPNA4, KRTCAP2, KTN1, LAPTM4A, LARS1, LDHA, LEPR, LEPROT, LETM1, LGALS1, LGMN, LILRB3, LLPH, LMNA, LRATD2, LRPPRC, LRRC2, LRRC58, LRRN4CL, LTF, LUC7L3, LYRM7, LYZ, MACC1, MAGT1, MAPK1IP1L, MARCHF6, MARCKS, MBOAT1, MCL1, MCTS1, MCUR1, MDH1, MDK, MDM4, ME2, MEAF6, MEAK7, MEFV, METTL2A, METTL2B, MFSD11, MICAL3, MICOS10, MIDEAS, MIER1, MLLT6, MMS22L, MOB1B, MOB4, MORF4L1, MORF4L2, MPHOSPH8, MPRIP, MRO, MRPL13, MRPS21, MSMO1, MSRB3, MTA2, MTDH, MTF1, MTMR12, MTMR9, MTPAP, MTRFR, MXRA7, MYL12A, MYL12B, MYLK3, MYO10, MYO6, NAA15, NAA40, NAA50, NAIF1, NDUFA1, NDUFA13, NDUFAF7, NDUFC1, NDUFS5, NEDD8, NEK2, NEK8, NF2, NFIB, NFKBIA, NFKBIB, NICN1, NLN, NLRP12, NME2, NOL12, NOM1, NONO, NOP10, NOP58, NPM1, NR6A1, NRIP3, NT5C2, NT5DC3, NUDC, NUFIP2, NUP50, NUP62, NUTF2, NYAP2, OAZ1, ODF2L, OGFOD3, OLFML2A, OPA3, OPHN1, OR7D2, ORAI2, ORC4, ORC6, OSBPL2, OSTC, OTUD3, PABPC1, PACS2, PADI2, PAFAH1B2, PAFAH2, PAG1, PAN3, PAPOLA, PARD6B, PARP14, PCDH11X, PCDH11Y, PCGF5, PDCD4, PDE11A, PDE4C, PDE7A, PDIA4, PER2, PET100, PEX26, PFN1, PGAM5, PHACTR2, PHAX, PHC3, PIGW, PIK3C2A, PIK3CD, PIKFYVE, PKM, PLAC8, PLEKHA5, PLEKHG2, PLIN3, PM20D2, PNPO, PNPT1, POGLUT3, POLD4, POMP, POPDC1, POU2AF1, POU5F1, PPEF2, PPIB, PPID, PPM1B, PPM1D, PPP1CB, PPP1R12B, PPP3CA, PPP6R3, PRDX1, PRKAR1A, PRKCA, PRND, PRPF40A, PRPS2, PRR13, PRR23C, PSIP1, PSMA2, PSMB1, PSMB2, PSMB3, PSMG3, PTGR2, PTK6, PTMA, PTPN2, PTPRJ, PTPRS, QPCTL, RAB12, RAB18, RAB1A, RAB21, RAB22A, RAB36, RAB3B, RAB3IP, RABGAP1L, RAC1, RAD21, RAP1B, RASGRP4, RBBP4, RBBP5, RBM25, RBM34, RBM43, RBM8A, RBMS2, RBMX, RDH10, REL, RFC2, RFT1, RHBDL2, RHOF, RIT1, RLIM, RNF125, RNF14, RNF141, RNF157, RNF41, RPL10, RPL11, RPL12, RPL14, RPL15, RPL17, RPL18, RPL18A, RPL19, RPL23, RPL23A, RPL26, RPL27, RPL29, RPL30, RPL31, RPL32, RPL34, RPL35, RPL36AL, RPL37, RPL37A, RPL41, RPL5, RPL6, RPL7, RPL7L1, RPL8, RPL9, RPLP0, RPLP1, RPLP2, RPP30, RPS10, RPS11, RPS12, RPS14, RPS15, RPS16, RPS17, RPS18, RPS19, RPS20, RPS21, RPS23, RPS24, RPS25, RPS27, RPS27A, RPS27L, RPS29, RPS3A, RPS4X, RPS5, RPS6, RPS7, RPS9, RREB1, RRP15, RSU1, RTCA, RTL10, S1PR2, SAR1A, SAT1, SC5D, SCAF11, SCAI, SCAMP1, SEC22B, SEC22C, SEC31A, SEC61A1, SEC62, SEC63, SEMA4F, SEPTIN7, SERBP1, SERINC5, SERP1, SET, SETD5, SF3B1, SFXN1, SGK3, SGSM1, SH2B3, SH3BP2, SHROOM1, SINHCAF, SIX4, SKA1, SKA2, SKIL, SLC12A2, SLC12A6, SLC14A2, SLC16A4, SLC24A4, SLC25A34, SLC2A6, SLC30A6, SLC30A7, SLC31A1, SLC35A3, SLC35E1, SLC35E3, SLC35F6, SLC36A2, SLC4A8, SLC50A1, SLC7A14, SLC9A4, SLC9A7, SLIRP, SMAD5, SMC5, SMCR8, SMG1, SMIM12, SMIM14, SMU1, SNIP1, SNRPD2, SNRPE, SNRPG, SNTB2, SNTN, SNX22, SOD1, SOX11, SOX4, SPAG9, SPARC, SPAST, SPATS2, SPATS2L, SPCS2, SPN, SPTLC1, SRP9, SRSF10, SRSF2, SRSF3, SRSF5, SRSF6, SRSF8, SS18, SSB, SSR1, SSR3, SSR4, ST8SIA4, STAC2, STAT2, STAT3, STEEP1, STMN1, STOM, STRAP, STRN3, STT3A, STX16, SUMO2, SV2B, SYAP1, SYNJ2BP, SYNPO2, SYNPO2L, SYNRG, TADA3, TANGO2, TATDN3, TAX1BP1, TBC1D15, TBC1D24, TBCCD1, TBL1XR1, TCTN2, TECPR1, TERF1, TFAP2C, TFDP2, THAP5, THOC2, TIGD1, TIPE1, TLCD4, TLK1, TLR10, TM7SF3, TMBIM4, TMBIM6, TMC5, TMED10, TMED2, TMEM123, TMEM130, TMEM167A, TMEM184C, TMEM192, TMEM212, TMEM258, TMEM33, TMEM41B, TMEM59, TMSB10, TMX1, TNRC6B, TOB1, TOMM5, TOR4A, TOX4, TPI1, TPM4, TPMT, TPP2, TRA2A, TRAM1, TRAPPC2, TRIM13, TRIM4, TRIM45, TRIM59, TRIM66, TRIP13, TRPM7, TRPS1, TSC22D1, TSC22D2, TSNAX, TTC3, TTPAL, TUBD1, TUBGCP4, TULP4, TVP23C, TXN, UBA52, UBA6, UBB, UBC, UBE2B, UBE2D3, UBE2D4, UBE2G2, UBE2V1, UBL5, UBOX5, UBXN2B, UGDH, UGGT1, UGT8, UPK1B, UQCR10, UQCR11, UQCRB, UQCRQ, USP14, USP22, USP3, USP33, USP4, USP9X, UTP23, VAPA, VHL, VMA21, VMP1, VPS26C, VPS29, VSIG1, WAC, WDR45, WDR55, WDR5B, WDR82, WSB1, WTAP, XAF1, XIAP, XKR9, XPNPEP3, XRCC6, YBX1, YIPF5, YWHAE, YWHAZ, ZBTB24, ZBTB3, ZBTB43, ZBTB8A, ZC3H12B, ZC3H12D, ZC3H6, ZC3HAV1, ZDHHC3, ZFAND5, ZFAND6, ZFP14, ZFP36L1, ZFP36L2, ZFX, ZKSCAN1, ZKSCAN3, ZNF250, ZNF264, ZNF347, ZNF394, ZNF43, ZNF526, ZNF528, ZNF529, ZNF555, ZNF566, ZNF587, ZNF620, ZNF652, ZNF655, ZNF662, ZNF665, ZNF674, ZNF677, ZNF706, ZNF714, ZNF772, ZNF805, ZNF814, ZNF829, ZNF850, ZNFX1, ZSCAN12, ZSCAN2, ZSCAN22, ZSCAN29, ZYG11A

Column: mmc5.xlsx-LumA-Table_S4_The_TF-target_pairs_enriched_TF-binding_motifs_for_the_normal_epithelial_cells_and_the_five_molecular_subtypes
Genes (62): AHR, ATF3, ATF4, ATF6, BCLAF1, BDP1, BHLHE40, CHD2, CREB1, CRX, EGR1, EHF, ELF1, ELF3, ENO1, ETV6, FOS, FOSB, FOXK1, HDAC2, HES1, HIF1A, IRF1, JUN, JUNB, JUND, KLF6, MAFF, MAX, MTF1, MYC, NFIC, POLR2A, PRKAA1, PSMD12, RAD21, RBBP5, REL, RREB1, RUNX1, SIN3A, SPDEF, SPIB, STAT2, STAT3, TAF7, TBX3, TF, TFAP2C, TFDP2, XBP1, YBX1, ZFX, ZHX3, ZNF394, ZNF486, ZNF492, ZNF780B, ZNF805, ZNF91, ZSCAN22, ZSCAN29
